Paper: PMC13732003
Source: Rummagene, which extracts columns of genes from supplementary tables. Genes are given as human symbols even where the study used another organism, and not in the table's order.

Column: v1.xml-Table_1-Gene_name
Genes (5): ANK3, ANKRD12, DCD, GRIN1, LRP2
